Paper: PMC8031376
Gene lists read by software from the paper's tables and supplementary files (Rummagene). Names were converted to human gene symbols, whatever the organism studied; row order is not kept.

Column: pone.0249176.s010.xlsx-S5_Table-Unnamed_2
Caption: majority of these SNPs were found within interleukin, toll-like receptor, and MHC gene families (**S5 Table**)  Identified outliers before and after disequilibrium pruning among red fox populations across North America.Describes (per SNP): Location, gene association, and predicted gene function in reference to the dog genome. SNPs are further identified to which sub-dataset they belong; red fox from Alaska and Ontario or red fox only from Alaska: i) identified outlier ii) identified outlier retained after filtering iii) missense SNP with potential to alter protein function and finally if the SNP was identified as an outlier by multiple tests. All BLASTp predicted functions are based upon Canis lupus familiaris unless otherwise specified.(XLSX)  Click here for additional data file
Genes (39): C2, C3, C5AR1, CCL2, CCL5, CCR5, CCR8, CD209, CD40, CD80, CRP, CSF2, CXCL8, FASLG, GATA3, HLA-DPB1, IL12A, IL12B, IL12RB1, IL1A, IL1B, IL6, IRF6, ITGAM, LTB, LYZ, NFKB1, NOD2, RAG1, SLC11A1, STAT6, TAP1, TICAM1, TLR4, TLR5, TLR6, TLR9, TNF, TYK2
